Source: Rummagene, which extracts columns of genes from supplementary tables. Genes are given as human symbols even where the study used another organism, and not in the table's order.

Genes (1333): MMP15, CLTC, H2AC14, G3BP2, PSMA7, EEA1, MYL6, HSPE1, CCT3, ARPC3, PTX3, GBF1, THBS4, HOOK3, RCC2, YARS1, PSMC4, PRG4, GRHPR, SPTAN1, SSC5D, COL2A1, PABPC4, CHI3L1, EPCAM, USP5, RPL36, EMILIN1, PYGL, ATP6AP1, PLEC, ATXN10, SEMA3A, TTYH3, BZW2, RAB2A, PRKAR1A, YWHAE, RPL28, SNX1, TGFB1, RAB7A, ITGBL1, DIAPH1, SNRNP200, SH3GLB1, PAM, RPL27, SEPTIN8, INHBB, CTSB, THBS3, SLC12A2, SEC13, PDLIM1, ALPP, MCM5, SUPT6H, PLAT, GMPS, SKIC3, ANXA1, PSMD3, IPO5, RCC1, RPLP1, RSU1, TKT, CAPZA1, KRT1, CHMP4B, DYNC1LI2, FKBP3, ATP6V1B2, DNAJB1, EHD2, PGK1, RAB1A, IPO7, EEF1G, HMGB1, ARL6IP5, RPSA, KHDRBS1, CALR, ATL3, AKR1B1, EEF1D, YWHAZ, EIF3G, PLAA, NUDC, PLOD2, TPD52, DDB1, RPL18, TGM2, HNRNPU, RPL23A, ATP1B1, FARSB, GTF2I, NAP1L1, ZYX, SHCBP1, PTPRF, TXNDC5, RACK1, GNB4, IGF2BP2, XPO7, HABP2, TNFRSF12A, ACTR1A, VEGFC, GDI2, S100A16, ALDH1L1, RPS5, TXN, SLPI, GNAS, PDCD6, B4GALT3, OTUB1, SBDS, SLC16A3, VASN, EDC4, GPS1, RAD21, CAPN1, LAMC2, F13A1, CD2AP, CAV1, SPINT1, SEPTIN2, RPL24, MAP1A, SNRPE, EEF1B2, MTREX, PDGFRL, PDIA6, DST, COL4A2, SRSF2, SH3GL1, EIF3B, RTCB, DCD, PTGES3, GLG1, PKM, NCAPG, PSAP, TUBA1A, PLIN3, NUCB2, PPIB, ATG3, MACROH2A1, PAPSS1, FSTL1, MDK, COPA, PRMT5, LMNB2, ANGPTL4, COPE, SPARC, ARPC5L, COLGALT1, LTBP4, IARS1, LMO7, GNAI2, PRDX2, TXLNA, B3GNT6, SMU1, PRDX6, DLG1, UGGT1, P4HA2, STK24, PXN, ITGA2, STAG2, USP15, WARS1, CBX3, SERBP1, CHST3, DNAJA1, TNXB, CST3, ABI3BP, PCYT1A, CAVIN2, PEBP1, TUBB4B, HARS1, SEC23A, NHERF1, YWHAQ, EEF1E1, RPS10, SNRNP70, COL6A3, MRTO4, PRSS23, KARS1, CACYBP, RUVBL1, COPS3, PSMC5, IGFBP5, SNRPD3, MMP19, GNPTG, EZR, CNN3, LASP1, SDCBP, MYH10, TALDO1, CAVIN1, H1-5, DAG1, NONO, HMGB2, DSG1, CUL4B, EIF2S2, NDRG1, FERMT2, LAMB1, COTL1, CYFIP1, CAP1, GPX3, OAS3, RNASE4, DRG1, SEMA4B, PLOD3, PKP1, RANGAP1, LTBP1, ARFGEF1, ARPC2, USP14, HLA-B, SFTPB, EGFR, COPS4, RRM1, CNP, RTN4, DSP, ADAMTS1, ALDOA, RPS4X, UTRN, PSMD4, HSPH1, ADAM17, RPS23, FAU, CLU, S100A7, KRT14, FARSA, LDHA, SEPTIN10, A2ML1, LTBP3, HSPA1B, GPX1, RNASE1, TACSTD2, EMB, EFEMP1, RPL27A, EIF4H, PSMA3, CDC42, TMOD3, EIF2S1, SPTBN1, TTLL12, PTPRS, NRAS, ENG, EXT1, STX4, TGFB1I1, MATR3, DCTN2, TUBB6, EIF3E, LRRFIP1, XRCC6, TOP1, P3H1, PDIA3, HEBP1, DEK, LAMB3, KRT78, COPB1, PPA1, HNRNPH3, CHD4, RUVBL2, EHD4, RPL34, RANBP1, RELN, RPL31, GALNT6, NIBAN2, ENO1, SMC2, PARP1, STAT3, NMT1, AKAP12, ANP32A, PRPF8, ANP32B, CD81, ATP2B1, TPP2, PSMD1, ARPC1B, TAGLN2, NSUN2, SMARCE1, GARS1, TF, RPS13, FSTL3, ITGB1, PRKAR2A, MAP1B, SNX6, PSMB2, OGA, GALNT2, UBR4, AP2A2, TIMP1, HNRNPA1, CCT7, CLIC4, STOM, CFL1, SMARCA4, RAB5C, ARCN1, MASP1, RPL17, COPG1, SAR1A, EHD1, SET, SSRP1, DKK1, KPNB1, CRABP2, GBE1, EIF4G1, WASHC4, SND1, RPL3, ANLN, ALDH1A1, BIN1, ECE1, LGALS1, PSMD14, EML4, HHIP, PA2G4, CSE1L, S100A14, PAMR1, SLIT2, CD9, RPLP2, CALM3, ATXN2L, PSMA5, H4C1, PSME1, EIF4B, MMP2, LDHB, ILF2, MCAM, LOXL2, GET3, HNRNPL, SLC44A2, NUCLEOLIN, CALML5, GSPT1, BZW1, TINAGL1, ALDH16A1, RNF213, SEMA5A, SCUBE3, EIF2S3, NANS, UAP1, CCDC6, COL7A1, MYO1C, RPS25, FLNC, COL6A2, RPL8, RPL11, MFGE8, PLOD1, MAN1A1, ITGB5, CTNNB1, FLT1, FBLN5, COPS7A, RPS11, RPS6, TXNRD1, GOLM1, FAT4, STAT1, ATP5F1A, CCT2, EIF2AK2, SF3A1, GNA11, CSNK2A1, RPL36AL, DPYSL3, GPI, CLUH, HNRNPA2B1, SNRNP40, CBR1, COPS5, TMPO, CLTA, DCN, NNMT, MBTPS1, CHMP1A, ITGA3, EIF3I, ADAMTS7, RAB11B, EPB41L3, PPP4R1, PDCD5, NAE1, PRMT1, RAB8A, HMGCS1, CD55, HSPA4, ASS1, SEC24A, RPS12, MYO6, HNRNPH1, IGFBP7, PSMD8, NCAPH, SULF1, RAN, VAT1, COL1A1, EIF4A3, COL4A1, SNU13, MARCKS, VPS35, NUP93, C1R, TNC, CALU, CNN2, PFAS, RPS8, RPS16, HTRA1, DNAJC3, MAPRE1, RPL30, C1S, SVEP1, CPE, S100A6, MAN2A1, ARHGAP1, NCAPD2, INF2, KIFBP, TNPO1, SNRPB, NDC80, TPD52L2, PFKM, MMRN1, FTH1, CDC37, UXS1, ADAM10, VIM, SAE1, PALM2AKAP2, ANXA3, GPC1, COPG2, ECM1, TBCB, VPS26A, TJP1, PPP1R12A, KCTD12, GLCE, SEPTIN11, RPL5, ARG1, FASN, PPP1CA, CAPN2, VASP, ALDH9A1, PRPF19, SEMA3F, CAD, PSMB8, HDLBP, PSMD5, ADAMTS12, LTBP2, AHNAK, CST6, NPNT, LMAN2, TSPAN4, ACTR3, PAFAH1B1, ARPC1A, TAGLN, CCN2, RPL7A, PSMC2, MMRN2, PTK7, GIT1, IGFBP2, LRRC59, ARPC4, DNM2, MTPN, VCAN, ENAH, SF3B2, XPO1, SRSF6, CRTAP, DYNC1LI1, NID1, ATP6AP2, NTN4, PFKP, UCHL1, COL3A1, PSMD12, GCN1, FBN2, NAA10, SHMT2, CD63, PLSCR3, RPL21, AP2M1, PSMB6, YWHAB, FAS, ABCE1, KIF11, CD109, MSN, MRE11, HLA-A, G3BP1, RPS14, NSFL1C, PAPLN, TUBA4A, MAPRE2, SARS1, CPNE1, VPS29, GRN, CKAP5, COPZ1, PLAUR, CCDC80, PPP2CB, RABGAP1, PODXL, TSKU, CPNE3, ALDOC, RPS15, GLIPR2, SEPTIN9, ST13, SF3A3, DNAJA2, PSMB9, RPL18A, MAMDC2, CLSTN1, RPL15, RPL13A, FBLN2, DDX3X, ARRDC1, UACA, PPP1CB, PTPN1, SRSF1, KRT77, AHCYL1, CCNB1, PPP2R2A, RPL10A, PSMA1, NUCB1, MAP4, NID2, TK1, PFN1, TFPI, SERPINH1, CLEC11A, COL5A2, PHGDH, NUMA1, SRGN, EIF3L, PCOLCE, ITGA5, S100A9, FUT6, SLC7A5, SRM, HNRNPA3, FBLN1, POLR2B, AHNAK2, MYL12B, C1QTNF3, AP2B1, HECTD1, RDX, MEAK7, MT1X, DYNC1H1, APOB, SLC2A1, BRK1, RPL7, TSN, MACF1, IQGAP1, PFKL, MTHFD1, DDX39A, AZGP1, PSMA4, LAMA5, ADK, HSPD1, PCMT1, SF3B1, HGD, GLRX3, UBA2, DCTN4, USO1, PPIA, MGAT5, ARPC5, KPNA3, SFN, DCTN3, STRN, SRRT, PARK7, ADAM9, MMP1, DNMT1, EIF6, NT5E, DNM1L, VCP, RIGI, SGTA, SUPT16H, GSTO1, SCG5, H1-0, ST14, FN1, DKK3, HSPB6, GANAB, ALCAM, FKBP4, ACTB, IST1, HSPG2, QSOX1, PSMB1, THBS1, RAD50, AP3B1, HSP90AA1, ATP6V1A, CASP14, SUGT1, GNB1, PRDX5, SRI, ESM1, MAP1S, DDX6, TSPAN6, GPC4, CELSR1, COPS2, SLC3A2, SMARCA5, TFG, ATP6V1H, DHX9, SPON1, SLC1A5, TUBB3, TLN1, ACTL6A, CTPS1, S100A10, KHSRP, FLNA, TPT1, LRRFIP2, CDC42BPB, UBA1, PSMB5, CUL3, PAK2, EIF5B, RECQL, EPB41L2, RNH1, ZNF185, PECAM1, TPM1, PRDX4, RAP1B, TRIM25, PDCD6IP, PSMB7, ADGRE5, SNX2, QARS1, EDIL3, EIF3M, GORASP2, RPL19, ICAM5, EEF1A1, HSP90AB1, EIF5, PAPSS2, STIP1, MON2, GAPDH, RAB10, ANXA4, GYS1, VSTM2L, COCH, FLII, EIF3F, EIF3C, FXR1, NOTCH3, RPL22, PSMB4, LGALS3, NUDT5, CTHRC1, PSMB3, SPAG9, PGAM1, AP1G1, GART, CCT5, DNAJB4, UBA52, RBBP7, FBN1, COPS6, ZC3H15, CDH1, ACTN4, SPOCK1, CCAR2, FERMT3, BTF3, MGAT4B, PCBP1, ACO1, SYNCRIP, ARF4, HNRNPR, RPLP0, NSF, PRPS1, COL5A1, KLC1, CORO1B, FAT1, NAA15, SRPX2, KRT9, PTBP1, MCM6, EPS15, HNRNPC, BMP1, PTGFRN, RPS3A, CSNK2B, SEPTIN7, CTNNA1, DNAJB11, RPS3, GFPT1, CCT8, FKBP5, CSTF3, ECPAS, AP2A1, EFEMP2, CKB, NAPA, PAPPA, UPF1, STRAP, LRRC47, DSTN, GSN, SF3B3, BAG3, RPL14, HYOU1, SEC24C, TUBA1C, KTN1, NAGK, SDF4, WDR77, CAPG, AGRN, EPHA2, HAT1, RPL10, ANXA7, MARS1, LYN, ARF3, RPA1, WASF2, AP1M1, ANKFY1, PLS3, RPS20, IGF2BP3, BCAT1, PALLD, VARS1, NPEPPS, ISG15, GREM1, HUWE1, NAP1L4, ATP1A1, COL6A1, ANXA5, RPL6, DCTN1, LMAN1, LARS1, NACA, MMP9, MET, S100A11, STC2, EPB41L1, ARHGDIA, PSMC6, CTTN, ATP2B4, HSPA5, CNOT12, CSPG4, BMP3, RAB14, PRKDC, FGFBP1, SEMA3C, ANPEP, IMPDH2, H2BC18, LIPH, MVP, MRC2, YBX1, HNRNPF, CCN1, MATN3, CTSZ, GNB2, PPP1R7, RPL23, SAMHD1, CORO1C, ITGAV, FSCN1, PLXNB2, CSDE1, ILK, RAB11A, H2AC21, ADSL, PRDX1, BASP1, STMN1, RRAS, SERPINB12, CD276, RBP4, FUBP1, CARS1, SEC24D, PYGB, SLK, SRPX, PDLIM5, CFH, KRT18, CD59, LRP1, LAMA1, TOLLIP, USP10, NRP1, ANG, CAPZB, UGDH, SOD3, TPM4, ANGPT1, FST, SMS, NEXN, TRIP10, PDLIM4, TMSB4X, NPM1, DHX15, TPM3, PPP2R1A, SFTPD, SFTPA1, NRBP1, PDIA4, ASPH, PSMD6, IGSF8, IDH1, SMC1A, PML, RRBP1, CCDC22, HS6ST2, PSMD2, VWA1, POSTN, LSR, DNAJC7, PUF60, STRN3, C4A, DDX19B, EXT2, TUBB2A, DERA, CTSD, CTSC, HNRNPDL, SKIC8, PSME3, RPL26, TNS1, PDLIM7, UBA6, APLP2, GSTA5, SMC3, CFL2, GNPNAT1, AHSA1, PCDHGB5, USP9X, PABPC1, CMPK1, FAM3C, PLCG1, GALNT5, G6PD, ANP32E, B2M, ALPG, TNPO3, OXSR1, HSPB1, YWHAG, SDC4, DBNL, CCBE1, RGN, MYOF, DYNLL1, ZNRD2, PDS5A, LFNG, RAB1B, ACLY, CDH3, PSMD7, RAC2, GNAI3, HPRT1, RPL29, GNG12, TP53, NARS1, CD44, RHOA, PCNA, PPME1, HK1, IFIT1, RAB35, DDX21, COL18A1, VCL, ACOT7, PSMC1, MCM7, TIMP2, HLA-C, NPM3, CARM1, SSB, TP53BP1, EIF2A, PXDN, SERPINE1, KPNA2, ACAT2, HIP1R, COPB2, CD151, SMARCC2, COL12A1, LOX, S100A13, SOD1, INHBA, HNRNPD, DDX17, CAMK2D, CHST14, VAC14, OLFML3, ANXA11, CLIP1, KPRP, AEBP1, C3, EPRS1, AIMP1, ESD, CAPZA2, LAMC1, SEC31A, DYNC1I2, HNRNPAB, P4HA1, B4GALT1, MSH2, F3, BUB3, RPS27A, ATP1B3, MGAT1, ATIC, AHCY, PSPC1, CAPNS1, MAPK1, CUL2, PCBP2, PSMD13, ROCK2, LAMA4, RPL35A, FTL, RPL12, MX1, CRYAB, PICALM, TCP1, MCM4, MCM3, TGM3, COL1A2, CALD1, SFRP1, PDAP1, TJP2, TARDBP, PTPN11, ACTN1, SCFD1, IGFBP3, MARCKSL1, BMP6, CCT4, FLNB, KIF5B, SEC23IP, TPI1, F11R, WNT5A, RPS21, ROCK1, LGALS3BP, LMNA, NES, RARS1, SLC16A1, CSRP1, CAPRIN1, COL8A1, RPS19, LAMB2, HSP90B1, EIF3H, APP, MCM2, PAFAH1B2, AIMP2, AP1B1, DARS1, EIF3D, MYH9, ADSS2, ACSL4, ADH5, ACTR2, SERPINE2, HDGFL2, ERC1, NAMPT, ANXA2, ATP5F1B, AARS1, PROS1, ITGB4, RPS17, RPS7, RPS18, PSMC3, CTNND1, THBS2, RTRAF, EEF2, CRIP2, RPS9, NPC2, FKBP15, ILF3, PSME2, NQO1, PLTP, EIF4A1, WDR5, TUBB, AP3M1, SMC4, NDNF, APRT, NAPSA, TGFB2, HSPA9, BGN, XRCC5, HNRNPM, OLA1, PLAU, APOE, GRIPAP1, DOCK9, HDAC1, MSLN, PSMA6, NT5C2, DIP2B, SUPT5H, CDK1, KPLCE, BANF1, YWHAH, PAICS, HSPA8, RPS28, AP2S1, CBX5, OS9, XPNPEP1, TOP2A, LAMA3, LIMA1, SNRPD2, CAND1, ICAM1, GAS6, AKR7A2, PSMA2, RPS24, DNAJC10, TSPAN14, NME2, ADAM15, EIF3K, HNRNPK, TGFBI, SARNP, EFTUD2, LDLR, H1-3, HINT1, TRIM28, SUB1, GALK1, SORL1, DDX1, BSG, P4HB, PLSCR1, RPS15A, RPL13, RPS2, ACIN1, RPL4, FUT8, SFPQ, MMP14, DSG2, GSTP1, DPYSL2, JUP, TPR, XPOT, NUTF2, CSNK2A2, PSIP1, DBN1, ADGRG1, WDR1, EIF5A, SETD3, PDGFC, CHMP5, NPTX1, USP7, PSMD11, LMNB1, CCT6A, UGP2, ANXA6, UBAP2L, EIF3A, LAMA2, PGD, NCKAP1, TARS1, IGF2R, MYL9, IGFBP4, FUS, LSM12, YKT6, RPL9, PACSIN2, NOP56, CLIC1
Column: mmc2.xlsx-Table_S2-Unnamed_1
Caption: of which were detected in the tri-culture model and 905 in the co-culture model (**Table S2**)  Table S2. Proteins that were detected in extracellular vesicles (EVs) isolated from conditioned media from at least one of the airway epithelial culture models, related to Figure 3AA total of 1,336 unique proteins were detected (excluding common lab contaminants), which are listed here (with a total of 1,451 observations). Of these, 469 unique proteins showed significant differential expression levels in EVs from tri-culture vs. co-culture model samples, based off the following statistic filters: multiple test corrected p values (Padj) < 0.05 and fold change (FC) ≥ +/− 1.5 (log2FC ≥ +/− 0.585). These significant proteins are highlighted here in yellow and indicated by the column 'Significantly Differentially Loaded between Models'. Proteins that were considered 'detected' across each model are also indicated, using the QA/QC and background filters detailed in the methods. Summary-level conclusions on whether a protein was increased in a model, or showed no change, are included in the column 'Summary-Level Protein Change'. Proteins that were published in the International Society for Extracellular Vesicles (ISEV)’s Guidelines for Minimal Information for Studies of Extracellular Vesicles (MISEV) as markers of EV presence and purity are also noted in the last column, where the specific category is detailed when applicable

Paper: PMC10618692
